Paper: PMC11466486
Source: Rummagene, which extracts columns of genes from supplementary tables. Genes are given as human symbols even where the study used another organism, and not in the table's order.

Column: aging-16-206107-s002.xlsx-Supplementary_Table_4-Unnamed_0; aging-16-206107-s002.xlsx-Supplementary_Table_4-Unnamed_2
Genes (16): CDA CDK3 CLEC18A EXOSC6 LONP2 MAPKBP1 MCM4 MPHOSPH6 PLA2G4B POLI RPA2 TEN1 TK1 VAMP2 WWP2 ZNF257

Column: aging-16-206107-s003.xlsx-Supplementary_table5-Supplementary_Table_5_The_mRNA_targets_of_miR-19-3p_predicted
Genes (83): ACBD5 ACSL4 ADRB1 ATL2 ATXN1 BAMBI BMPR2 BNC2 BNIP2 BTG1 C11orf96 CACUL1 CCNL1 CDS1 CHIC1 CHST1 CLIP4 CNR1 CTDSPL2 DNAJA2 DTNA EMC7 F3 GJA1 GRSF1 HBP1 HCFC2 HOMER1 ID2 IMPDH1 INSIG2 ITGB8 ITSN1 KBTBD8 KCNA4 KLF7 LDLR LGALSL LIMCH1 LONRF1 MDM4 MIER1 MPPED2 MRPL17 MXD1 NCKAP1 NEUROD1 NFIB PCLAF PLA2G10 PMEPA1 PNRC1 PON2 PPP1R12A PTEN QKI RAB8B RAI2 RAP2C RBBP8 RHOB RNF11 RORA S1PR1 SGK1 SHCBP1 SIRT5 SIVA1 SKIDA1 SLC30A7 SLC35F1 SPTSSB SYT1 TAOK1 TCIM TGFBR2 TIA1 TMBIM6 TRAK2 ZBTB18 ZBTB20 ZMYND11 ZNF772

Column: aging-16-206107-s004.xlsx-Supplementary_table6-Supplementary_Table_6_The_mRNA_targets_of_miR-19-5p_predicted
Genes (26): AGO3 BEND6 C4orf33 CACNG2 CFL2 CGGBP1 FGF12 FYTTD1 GSTA2 GUCY1A2 HELLS HOXA6 KCNJ6 LRRC40 NRXN1 PLAAT3 PLXDC2 RPLP0 RPP14 SMCO3 TRIM7 UBE2D4 ZNF117 ZNF138 ZNF28 ZNF704

Column: aging-16-206107-s006.pdf-0-gene_name2
Genes (18): ADD3 ATP1A2 BEND5 CSRP1 GABRG3 GFRA2 GJA1 GOT1 GRAMD1C GRAMD2B HSPB3 ICA1 IDH3G NOTCH2 PAX6 PLSCR4 RASGRF1 SLC39A12
